Gene lists read by software from the paper's tables and supplementary files (Rummagene). Names were converted to human gene symbols, whatever the organism studied; row order is not kept.

Genes (8): C7, C3, C6, C2, C9, C5, C4A, C12orf57
Column: Table_1.XLSX-genome_studies-level_1; Table_1.XLSX-dataframe1-level_1; Table_1.XLSX-detailed_dataframe-Lineage
Caption: looked for clustering patterns using constrained principal coordinate analysis (CPCoA) from a large dataset (**Supplementary Data 1**)  Data collected from NCBI and data generated in this study. This material contains the list of genomes studies, annotation of insertion sequences, and a matrix with the presence and abundance of insertion sequences per genome  Click here for additional data file

Genes (7): C4A, C6, C2, C5, C7, C9, C3
Column: Table_1.XLSX-phenodata-Lineage

Paper: PMC8811144
